Paper: PMC8199953
Source: Rummagene, which extracts columns of genes from supplementary tables. Genes are given as human symbols even where the study used another organism, and not in the table's order.

Column: molecules-26-03391.nxml--Sample
Caption: organic residues attached on the surface of ceramic pans KE1–KE7 revealed a cholesterol signal (**Table 1**)  List of studied samples with the focus on the concentration of cholesterol, starch grains, phytolith, and non-pollen objects. SP: sample was taken for microscopical evaluation of microremains; positive: microobject was found in the prepared sample; negative: no microobject was found)123SP1SP24567SP3SP4SP5SP6SP7SP8SP9
Genes (9): SP9 SP2 SP4 SP5 SP8 SP7 SP6 SP3 SP1
